Gene lists read by software from the paper's tables and supplementary files (Rummagene). Names were converted to human gene symbols, whatever the organism studied; row order is not kept.

Genes (68): ABCA2 ACOX1 ALCAM ATG4B ATP6V0D2 ATRIP B3GALNT1 BCAT1 BCL9 BTBD8 C1GALT1 CD83 CEP152 CEP63 CLPTM1L CNOT10 COBLL1 CTSE CYLD DCAKD DDIAS DST E2F7 EVPL FAAP100 FBXO39 FLT3 GFM1 GMNN GRHL2 GTSE1 HEBP1 HPD IFT80 IQUB ISCA2 IVD JCAD KTN1 LCOR LNX1 MAST2 MINDY4 MORC3 MRPS25 MVK NOP14 NPHP3 NR5A2 PHKB PIGR PLEKHB2 PLEKHG1 POLL PSTPIP1 RNF213 SIMC1 SLC4A1AP SPHKAP SYNPO2 TBX20 TCHP TRIP11 TSPAN1 UFL1 UGT2A1 USP16 USP33
Column: msab130_supplementary_data.doc-6-Gene
Caption: 1A was sequenced on a PacBio Sequel instrument, which produced 69.9 Gb qualified reads (**supplementary table S1**)  Click here for additional data file

Genes (310): AADAC ABCA12 ABCB11 ABCC6 ACAA2 ACOT11 ACOX1 ACSS3 ADAMTS1 ADAMTS5 ADRA1B ALCAM ALKBH3 ANKDD1A ANKRD22 ANXA6 APCDD1 ARHGAP1 ARHGAP36 ARHGAP39 ARL6 ARPC2 ATG4B ATP13A3 ATP2A2 B3GALNT1 B3GNT7 BCO2 BIRC6 BOD1 BPGM C5 CA5A CA8 CAAP1 CALD1 CAPZA1 CARD10 CASP9 CCDC148 CCDC170 CCDC50 CCDC85A CCKAR CCNB2 CD151 CD3D CD82 CDK5R2 CDK5RAP1 CEL CHMP2B CKMT2 CLDN22 CLIP2 CNOT4 CNP CNRIP1 COQ5 CPNE3 CPSF2 CREBRF CROT CRYZL1 CSMD3 CTNND1 CWC22 CYGB CYP1A2 CYP3A5 CYP4A22 CYSLTR1 DAB2 DAO DCHS1 DNAAF10 DNTT DPF3 DST DTNBP1 E2F7 EFL1 EHHADH EIF2B5 ELL ENOX1 EPCAM EPDR1 EPRS1 EPS8L2 ERGIC3 ERP29 EVPL EVX1 EXD3 EXOC3 F13A1 FABP7 FAM110A FAM114A1 FAM3B FANCD2 FBXL4 FBXO7 FHOD3 FIGNL1 FOXN3 FREM2 FSTL4 GALM GALNT4 GCNT4 GOLGA1 GOLGA5 GOLGB1 GON4L GPA33 GPN3 GPRC5A GREB1 GREB1L GSDME GUCY1A2 H6PD HDAC4 HEATR5A HELZ2 HIF1AN HSD3B1 HSPA14 IL10 IL17RD IL1RAP IMPG1 INTS10 ITGB1BP2 IYD JCHAIN JHY KANK4 KCNQ5 KCNV1 KDM4A KDM5B KDSR KIF15 KIF5B KLHL42 LACTBL1 LANCL1 LHFPL5 LINGO1 LONP1 LPL LRRC28 LRRC45 LRSAM1 LSM7 LUZP1 MAGI3 MBNL3 MCFD2 MDGA1 MED13 MEIOC METTL2A MFSD11 MINDY3 MLH1 MLPH MMP17 MORC3 MPG MRC1 MRPL1 MRPL48 MVK MYBPC1 MYH15 MYO5A MYOZ1 NAA25 NAF1 NANP NBAS NBEAL1 NDST3 NIBAN2 NOS1 NOTUM NPHP3 NPSR1 NR1D2 NR1H4 NTPCR OASL OCRL ORC2 P2RX1 PAIP1 PCIF1 PDPR PER2 PEX26 PGGHG PHKB PIGN PIK3R4 PIKFYVE PLCH1 PLEKHB2 PM20D1 PM20D2 PON2 PPM1K PPP1R21 PRKG2 PSME4 PTH PTPN5 PTPRN PWWP2B QTRT2 RAB23 RAB28 RAG1 RAPH1 RD3 RDH10 REXO5 RHOBTB3 RNASET2 RNF10 RNF213 RNFT2 RO60 RPS6KA6 RPUSD1 RTKN2 SACK1H SARM1 SASS6 SAT1 SEC13 SEC22C SEL1L3 SEMA3D SHQ1 SLC18A3 SLC25A43 SLC25A44 SLC31A2 SLC46A2 SLC51A SLC66A2 SNTG2 SNX10 SOD2 SOWAHD SPG21 SPHKAP SPTY2D1 SST STEAP4 STK11IP STX1A SUCLG1 SV2B SVEP1 SYNC SYT11 TACC3 TAGAP TATDN1 TCAIM TCHP TEX11 THUMPD2 THUMPD3 TLR7 TMEM181 TMEM263 TMEM35A TMPRSS3 TNNC1 TOB2 TPR TRAFD1 TRAPPC3 TRMT5 TSC22D3 TSPAN1 UCHL1 UNC5B UNC79 USH1G USP47 USP6NL UTP3 VAV3 VCAM1 VPS4B WRNIP1 WWTR1 ZBTB14 ZDHHC8 ZNF469 ZNF488 ZNF512 ZNF521
Column: msab130_supplementary_data.doc-7-Gene
Caption: 1A was sequenced on a PacBio Sequel instrument, which produced 69.9 Gb qualified reads (**supplementary table S1**)  Click here for additional data file

Genes (92): ABRACL ADAM19 ANKS4B ARHGAP22 ARMC8 ARMC9 ATRIP BAZ1A BBS10 BLZF1 CALHM1 CAPN9 CD82 CEP350 CH25H CIP2A COG2 DEK DENND2A DLG1 DNALI1 DST DUS3L DYTN EEF2KMT ERO1A ERRFI1 FAM234B FGFBP1 GALK2 GATB GEN1 GPRIN2 GXYLT1 HBP1 HEATR5A HIP1R HTR1F IDH1 IFIT5 IGFALS INIP LCT LMBRD1 LPAR5 LRRC73 LRRCC1 MCM3AP MICALL2 MMADHC NID1 NOC3L NR1D2 NUBPL PALS1 PHACTR3 PICALM PIGR PLEKHG1 POLA1 PPP1R21 PTGES2 PUS10 RBM45 RETREG3 RHCG RPL37A RSL1D1 RTKN2 SCAPER SDE2 SEC13 SIN3A SNX10 SPC25 SPHKAP TECPR2 TGFBI THSD7B TMC7 TMEM132B TRIM14 TRMT61A UBE2W UGP2 UGT2A1 ULK3 VGLL1 VNN1 WASF3 WASHC5 ZNF750
Column: msab130_supplementary_data.doc-8-Gene
Caption: 1A was sequenced on a PacBio Sequel instrument, which produced 69.9 Gb qualified reads (**supplementary table S1**)  Click here for additional data file

Genes (333): AAMDC AARSD1 ABCC10 ABRACL ACYP2 ADCY9 ADIPOR2 AIFM2 AIFM3 ALAS1 ALDH1L2 ALKBH8 ANAPC1 ANKRD29 ANKS1A ANXA5 APOLD1 ARID4A ARRDC3 ASAH2 ATOSB AVPR1B BBS10 BFSP1 BLTP2 BLZF1 BTBD3 BTD BTG4 BUB1B CA8 CALM1 CAPN9 CCDC125 CCDC34 CCNF CCR7 CDIP1 CER1 CHID1 CHRNA6 CLSTN1 CMSS1 CNGA2 COPS8 CPAMD8 CPM CREBBP CRYZ CTNND1 CWF19L2 CYB561D2 CYP27C1 CYSLTR1 DBH DBR1 DDX55 DEK DENND2B DENND4A DENND5B DEPDC7 DLG5 DLK1 DNAJC28 DNALI1 DOCK10 DOLK EDEM3 EGFL7 ELFN1 EPAS1 EPDR1 EPHA8 ERP29 EYA4 FAH FAM135B FAM184B FAM217B FAM219B FANCI FBXL3 FGGY FHIP2A FREM2 FRMD5 FSTL4 GAB2 GALNT10 GAPDH GAS7 GATM GBF1 GCNT1 GDPD5 GHRH GINS1 GOLGB1 GON4L GPATCH11 GPI GREB1 GRHPR GSS GSTK1 GTPBP1 H6PD HBP1 HEBP1 HERC2 HIP1R HMCN1 HSD17B2 HSD3B1 HSPA14 HTR2C HTT IFIT5 IFNG IFT38 INIP INPP4A INPP5F IRAG1 IWS1 JADE3 JCAD KCNB1 KHDC4 KIF14 KIFC3 KLHL26 LAMC1 LARP7 LGSN LNX1 LOX LRFN2 LRIF1 LRIG2 LRRC17 LRRC59 LRRC73 LSM7 LTBP2 LZTR1 MAGI3 MAPDA MARF1 MAST2 MBTPS2 MCEE MCM10 MELK MFRP MFSD8 MIEF1 MMADHC MMEL1 MMUT MOCS2 MPC2 MPZL3 MTMR3 MVK MYH15 MYNN MYO3B NBAS NCDN NCK2 NCOA6 NDNF NDUFAF7 NEMF NFIL3 NGF NHLRC2 NISCH NR1D2 NSRP1 NTN3 NUMB NUP214 NVL OGDHL OGFOD3 PAG1 PAIP1 PALS1 PARD6B PARK7 PCDH11X PCDH15 PCDH19 PCDH7 PCK1 PCNT PDE3B PDHX PDK1 PDSS1 PHACTR3 PHF2 PHF20 PICALM PIGQ PLAGL2 PLEKHF1 PLEKHG1 POLB PPIL3 PPP1R21 PRDM11 PRKG2 PRR29 PSMD5 PSME4 PTPN11 PTPN21 PUS10 PYROXD1 RABEP1 RAD17 RASGRP3 RDH10 RFX2 RHCG RIPOR2 RNF10 RNF113A RNF146 RNFT2 ROM1 RPE RPL37A RPS15 RPTOR RSBN1L SCAPER SDK1 SERTAD2 SESTD1 SGSM2 SH2D4B SH3TC1 SH3TC2 SHISA9 SIK2 SLC25A44 SLC26A11 SLC34A1 SLC35A4 SLC37A1 SLC46A2 SLC4A3 SLC52A3 SNTG1 SNX10 SNX4 SOX6 SPARC SPEF2 SPG11 SPOCK3 SRP14 ST3GAL1 ST3GAL2 ST3GAL6 ST7L ST8SIA2 STEAP2 STRADA SUPT7L SURF1 SVEP1 SYNE1 TAF11 TBC1D14 TBC1D2 TDG TGM2 THSD7B TIAL1 TIMM23B TLNRD1 TMED7 TMEM129 TMEM132B TMEM185A TMEM81 TNRC6A TNS1 TOLLIP TOM1L2 TOPORS TOR4A TP53BP2 TP53I3 TPCN1 TRH TRMT11 TRPM2 TSEN54 TSLIG1 TSPOAP1 TTC17 TTC28 TTC34 TTLL4 UBE2W UBR2 UCHL5 UGP2 UGT2A1 UNC79 URB1 USP34 USP37 USP6NL UTP25 VPS13D WARS1 WDFY3 WDR89 YTHDF3 ZDHHC21 ZFYVE26 ZMPSTE24 ZNF366 ZNF488 ZSWIM6
Column: msab130_supplementary_data.doc-9-Gene
Caption: 1A was sequenced on a PacBio Sequel instrument, which produced 69.9 Gb qualified reads (**supplementary table S1**)  Click here for additional data file

Genes (108): ABHD8 ADORA1 AHSG AIMP1 ALDH8A1 ANKEF1 ANKRD1 ARHGAP18 ARHGEF39 ARSJ ASS1 ATE1 ATP5F1B ATP6V1D ATP7B BTG4 CASP6 CDC14A CDC42BPA CHAF1B CHRM3 CILP CMKLR2 COL20A1 CP CUBN DIS3L DMRT3 DNAAF11 DRC1 DTNBP1 EGFL7 ENTPD2 ERP44 FAM168B FBXO39 FMOD GAS7 GATC GDF2 GK GNMT GSN HERPUD2 HMG20B HNRNPU IBTK IL17RA IQGAP3 IQUB KIF24 LARS1 LZTFL1 MAP3K7 MATN2 MCF2 MDK METTL6 MFSD12 MMS19 MTFR1 NALCN NCBP3 NCOA7 NPC1 NRIP1 ORC1 OTUD7A PALMD PAXBP1 PCBD1 PDCD6IP PIGR PIM3 PSCA PSMG2 RANGAP1 RASA1 RPAP2 RPL37A SCLY SHB SLC46A3 SLC5A8 SLC67A2 SMAD6 SMARCAL1 SMARCC1 SMPD3 SOCS6 SPAST SRGN STRADB STX16 SUCNR1 SYNPO2 SYT4 TBCK TM7SF3 TMC3 TNFAIP3 TRIB2 UGGT1 USP46 UTP25 VCL ZC3HAV1 ZWILCH
Column: msab130_supplementary_data.doc-10-Gene
Caption: 1A was sequenced on a PacBio Sequel instrument, which produced 69.9 Gb qualified reads (**supplementary table S1**)  Click here for additional data file

Genes (270): A4GALT A4GNT ABCA12 ABHD8 ACAT1 ACSL3 ACSL4 ACSL6 ACSS2 ADORA1 AFAP1 AHSG AIFM1 AIMP1 ALDH8A1 ALPK1 AMDHD1 ANXA1 APIP APOH AQP11 ARC ARHGAP6 ARRDC3 ARSJ ART4 ASNS ASPG ATG14 ATMIN ATP13A3 ATP2A2 ATP4B ATP5F1B ATP6V1D BACE2 BBS10 BCL11B BLOC1S6 CC2D2A CD3D CDC42BPA CDC50A CDHR1 CNIH4 CNTN3 COQ10A CPD CROT CRYM CRYZL1 CTCF CTSE CTXN1 CYBRD1 CYGB DCPH1 DDX42 DDX59 DEGS1 DHX35 DHX57 DIXDC1 DNAJA1 DNAJB4 DNAJB5 DOP1A DPF3 DR1 EGFL7 EIF2D ELAC2 ELOVL4 ENPP1 EPB41L4A EPHA8 EPM2A ERP44 EVI5 EXTL3 FAM110C FAM149A FAM168B FAM180A FAM221A FAT2 FBXW5 FEM1B FERD3L FIGN FNDC9 FUT7 GABRR2 GALNT7 GAN GAS7 GATB GATC GHRH GJA8 GJA9 GOT2 GPBP1L1 GRPR GSR GSS GTF2E1 GUCA1B HAO1 HAT1 HHIP HNRNPU HYI IBTK IMMP1L INIP INSIG1 INTS6L IQSEC1 ITGB6 JCHAIN KBTBD3 KCNJ12 KCNJ6 KCTD17 KDM1A KDSR KIF13B KIF24 LAP3 LGSN LIG4 LRRC38 LYST MAEA MAFG MB MCAT MCF2 MDM2 MIOS MME MMEL1 MRPL41 MTDH NAA20 NADK NALCN NDST1 NIN NIT2 NMNAT1 NOL12 NPEPPS NPPC NPTX2 NR4A3 NTAQ1 NUTF2 NVL OGT OSBPL3 OTUD6B OTUD7A PALMD PAMR1 PAXBP1 PDGFRA PDPK1 PFKFB3 PHKA2 PHTF2 PICK1 PIF1 PIK3AP1 PITPNC1 PLCXD2 PLEKHH2 PNLDC1 PPL PRDX6 PRORP PRR29 PTAFR PTAR1 PYGL RBM38 REXO5 RFTN1 RHCG RIPK1 RNF145 RNF222 RNH1 RORB RPL37A RSAD2 RWDD2A SCAPER SCN2A SERHL2 SGTB SHC4 SIRAL1 SLC22A15 SLC25A44 SLC26A3 SLC35F4 SLC44A1 SLC45A4 SLC5A8 SLC9B2 SLX4 SMAD6 SMTNL2 SOCS5 SOX10 SPACA9 SPTSSB SRGAP1 SRI SRP72 STK32C STX16 STX17 SV2B SYT2 SYT6 TANK TAS1R3 TBCK TBP TBXAS1 TFAP4 TGFBR2 THOC1 TMED5 TMEM186 TMEM53 TNFSF8 TPD52L1 TRDMT1 TRIB2 TRMT11 TRMT9B TRPC1 TRPC3 TSPO2 TSTD2 TTC27 TYR U2SURP USF3 USP46 VAV2 VCL VEGFC VPS18 VPS39 VSX2 VTI1B WARS1 WDHD1 WLS ZC3H15 ZDHHC8 ZFAND6 ZNF423 ZNF639 ZNG1A
Column: msab130_supplementary_data.doc-11-Gene
Caption: 1A was sequenced on a PacBio Sequel instrument, which produced 69.9 Gb qualified reads (**supplementary table S1**)  Click here for additional data file

Genes (85): ABCA12 ABCC6 ACSS3 ALKBH3 ANKRD22 ANXA6 ATP6V0D2 ATRIP CA8 CALM2 CASP9 CD3D CROT CRYZL1 CTNND1 CTSE CYGB CYSLTR1 DNAAF10 DPF3 DST DTNBP1 EPDR1 ERP29 ERRFI1 EXOC3 FBXL4 FREM2 FSTL4 GALNT4 GCNT4 GOLGB1 GON4L GREB1 HEATR5A HEBP1 HSD3B1 HSPA14 IQUB JCHAIN KDM4A KDSR KIF15 KLHL42 LNX1 LSM7 MAGI3 MAST2 MFSD11 MVK MYH15 NAA25 NBAS NR1D2 NR5A2 ORC2 PAIP1 PIM3 PLEKHG1 PPP1R21 PRKG2 PSME4 PTPN5 RDH10 REXO5 RNFT2 RTKN2 SEC13 SNTG2 SNX10 SPG21 SPHKAP STEAP4 SV2B SVEP1 SYNPO2 SYT11 TMEM35A TRMT5 UCHL1 UGT2A1 UNC79 USP6NL VAV3 ZDHHC8
Column: msab130_supplementary_data.doc-13-Himalayan_vulture
Caption: 1A was sequenced on a PacBio Sequel instrument, which produced 69.9 Gb qualified reads (**supplementary table S1**)  Click here for additional data file

Genes (89): ABCC10 ADAMTS6 ALKBH8 ANKRD29 ANXA5 ARHGAP22 ARRDC3 ATRIP BTG4 CA8 CALM2 CEP350 CTNND1 CYSLTR1 DDX55 DST EGFL7 EPDR1 EPHA8 ERP29 ERRFI1 EXOC7 FBXL3 FREM2 FSTL4 GALNT10 GAS7 GATB GCNT1 GHRH GOLGB1 GON4L GREB1 GSS H6PD HEATR5A HEBP1 HSPA14 INIP KIF14 KLHL26 LGSN LNX1 LSM7 MAGI3 MAST2 MFSD8 MMEL1 MVK MYH15 NAA20 NBAS NCOA6 NR1D2 NVL PAIP1 PLAGL2 PLEKHG1 PRKG2 PRR29 PSME4 RBM45 RDH10 RETREG3 RNFT2 RPL37A RTKN2 SCAPER SEC13 SNTG1 SOX6 SPG11 SPHKAP SRP14 STEAP2 SVEP1 TMC7 TMED7 TMEM185A TRMT11 UCHL5 UGT2A1 UNC79 USP6NL UTP25 VNN1 WARS1 WDR89 ZDHHC21
Column: msab130_supplementary_data.doc-13-Bearded_vulture
Caption: 1A was sequenced on a PacBio Sequel instrument, which produced 69.9 Gb qualified reads (**supplementary table S1**)  Click here for additional data file

Genes (63): ABCA12 ACSS2 AIFM1 ANKRD1 ANXA1 ARRDC3 ATP6V1D BBS10 BTG4 CALM3 CASP6 CD3D CDC50A CROT CRYZL1 CTSE CYGB DPF3 DTNBP1 EPHA8 FAM110C FBXO39 GALNT7 GAS7 GATB GHRH GSS INIP IQUB JCHAIN KDM1A KDSR KIF13B LGSN MMEL1 MRPL41 NAA20 NCOA7 NDST1 NR4A3 NVL ORC1 PIM3 RBM38 REXO5 RHCG RPL37A SCAPER SOX10 SRP72 SV2B SYNPO2 TMC3 TMED5 TRMT11 TRMT9B TTC27 USP46 UTP25 VAV2 VNN1 WARS1 ZDHHC8
Column: msab130_supplementary_data.doc-13-Turkey_vulture
Caption: 1A was sequenced on a PacBio Sequel instrument, which produced 69.9 Gb qualified reads (**supplementary table S1**)  Click here for additional data file

Genes (10): EPCAM GLYCTK HERC4 JCHAIN OBSCN PSME4 PTPRQ RMDN1 STING1 TMEM71
Column: msab130_supplementary_data.doc-14-Gene_names
Caption: 1A was sequenced on a PacBio Sequel instrument, which produced 69.9 Gb qualified reads (**supplementary table S1**)  Click here for additional data file

Genes (50): AGGF1 AKAP1 ANGEL2 AP5Z1 ARL6IP1 BLM BPIFB2 CALCB CAMK1G CETN3 CFI CNTRL DDX43 DLG5 DRC7 EIF5A2 ELK3 FAM114A1 FAM169A GLP1R GNB4 GPR157 GUCA2A HEPACAM2 IKBIP IL12RB2 IQCE KRT222 LY96 MARF1 MB NECTIN3 NUP214 OCM2 PKD2L1 PKP2 PTCD3 RGS22 RMDN1 RNF38 SEC16A SLC26A7 SLC39A9 SPEF2 TECTB TFPI TMC7 TPX2 TRIM37 TSPAN15
Column: msab130_supplementary_data.doc-15-Gene
Caption: 1A was sequenced on a PacBio Sequel instrument, which produced 69.9 Gb qualified reads (**supplementary table S1**)  Click here for additional data file

Genes (278): ABCG2 ACAA2 ACSL5 ADAMTS13 ADARB1 ADGRD2 ADGRF5 AFAP1L2 AGGF1 AGT AHSG AMPD1 ANKDD1B ANKRD17 ANKRD6 ANXA6 AP5Z1 ARHGAP20 ARHGEF12 ARID4A ASTL ATAD5 ATP13A3 AVL9 B3GNT5 BBS12 BCO2 BCS1L BLM BLTP3A BLTP3B BPTF C8B CACNA1I CARD10 CCDC85A CCNB2 CCP110 CDH17 CENPI CENPT CEP68 CEP97 CERS3 CFAP251 CFTR CHD6 CLCN7 CNST COL4A2 CPB2 DCLRE1A DDX11 DDX55 DEPDC7 DISP1 DISP3 DOCK11 DOCK9 DOLK DPY19L1 EDEM3 EDIL3 EFCAB14 EFCAB7 ENTPD1 ENTREP2 EPCAM F9 FAM161A FAM217B FAM234A FANCA FANCD2 FAS FAXDC2 FBH1 FBLN2 FDXR FGD3 FHDC1 FKBP15 FLRT2 FOCAD FRMPD3 FYCO1 FZD6 G2E3 GALNT4 GCLC GLYCTK GOLGA1 GRHL2 GRSF1 GSDME GSTZ1 GTSE1 H6PD HEATR1 HERC4 HSD17B2 HSPBAP1 HTR1E HYI IFIH1 IFT57 IL10RA IL22RA2 INPP5D INPP5J INTS8 IQUB IRS4 ITIH2 JMJD1C KCNV1 KCNV2 KIF13B KLHL31 LAMP1 LAMP2 LANCL1 LECT2 LIG3 LONP1 LPAR5 LRIG2 LRIT3 LRRC32 LTN1 M1AP MAGI3 MCM10 MCM9 MEGF9 MEIOC MFAP3 MFNG MFSD6 MINDY4 MMRN2 MMUT MORN3 MRPL19 MSH2 MTMR3 MTMR9 MYBL2 MYH9 MYO5A MYOM2 NCAM2 NCAPD3 NCAPG NCF2 NECAB1 NECAP2 NFASC NFS1 NIBAN1 NID1 NIPAL4 NISCH NOL9 NPHP3 NPR1 ODAD4 ORC2 OSBPL11 OSMR PALB2 PASD1 PDCD11 PECAM1 PGM3 PHKA1 PIK3C2A PKD1 PLAU PLEKHD1 PM20D1 PNISR PNLDC1 POLR1F POLRMT POP1 PPP1R3D PRORP PRSS35 PSME4 PTER PTGES PTPN3 PTPRQ RBM47 RESF1 RFWD3 RGS22 RHBDD1 RHPN1 RIC8B RMDN1 RMP64 RNF144B RNF17 RPF2 RSL1D1 RSPH3 SAMD9L SAXO6 SCAMP4 SCYL3 SDC1 SEC23IP SEC24D SEC31A SEPSECS SERAC1 SERINC1 SETD2 SETMAR SIDT1 SLC15A5 SLC26A5 SLC30A10 SLC46A3 SMC2 SMC4 SMTNL2 SOAT1 SPATA13 SPECC1 SPG11 SPHKAP SPICE1 STARD9 STING1 STON1 STON2 STXBP5L SYNE3 TCFL5 TEK TEN1 TET1 TEX2 TGM4 THNSL1 TMEM177 TMEM201 TMEM38B TMOD1 TMPRSS2 TNIP2 TOP3B TOR4A TP53BP2 TRIM66 TRMT44 TRPM2 TSHR TSHZ2 TSTD2 TTC3 TTLL12 UMODL1 USF3 UTP23 WDHD1 WDR17 WDR4 ZBTB37 ZFYVE19 ZNF106 ZNF142 ZNF507 ZNF518A ZNF622
Column: msab130_supplementary_data.doc-16-Gene
Caption: 1A was sequenced on a PacBio Sequel instrument, which produced 69.9 Gb qualified reads (**supplementary table S1**)  Click here for additional data file

Genes (47): AACS ACAN AKAP9 CAST CCDC170 CD83 CDH17 CENPF CEP250 CHD6 DGUOK DLGAP5 DSG4 DSP FLT1 GOLGB1 GPATCH11 IL12RB2 KANK1 KIFAP3 NRAP NYX P3H3 PDC PIGP PKP2 PLAU POLRMT RMDN1 RTKN2 SACK1C SACK1F SEC24D SGO2 SLC26A7 SLC28A3 SLC45A2 SORL1 SPHKAP SPP2 STARD9 THSD1 TNFRSF11B TTLL4 VPS13C VWF ZFYVE26
Column: msab130_supplementary_data.doc-17-Gene
Caption: 1A was sequenced on a PacBio Sequel instrument, which produced 69.9 Gb qualified reads (**supplementary table S1**)  Click here for additional data file

Genes (30): ADGRF5 AGGF1 AP5Z1 ASTL ATAD5 BLM CDH17 CENPT DDX55 DPY19L1 ENTPD1 EPCAM IRS4 KCNV2 LECT2 ORC2 PLAU PNISR POLR1F PSME4 RGS22 RMDN1 SAMD9L SETMAR SLC26A5 SMC4 STARD9 TCFL5 TMEM177 USF3
Column: msab130_supplementary_data.doc-18-Gene
Caption: 1A was sequenced on a PacBio Sequel instrument, which produced 69.9 Gb qualified reads (**supplementary table S1**)  Click here for additional data file

Genes (16): ADCY5 ATP12A ATP1B3 ATP4B CA2 CALM2 CALM3 CCKBR CFTR CHRM3 ITPR2 KCNQ1 SLC26A7 SLC4A2 SST SSTR2
Column: msab130_supplementary_data.doc-19-Gene
Caption: 1A was sequenced on a PacBio Sequel instrument, which produced 69.9 Gb qualified reads (**supplementary table S1**)  Click here for additional data file

Paper: PMC8382910
